Source: Rummagene, which extracts columns of genes from supplementary tables. Genes are given as human symbols even where the study used another organism, and not in the table's order.

Genes (11): BBS9 C12orf57 C2 C3 C4A C5 C6 C7 C9 PLAC8 SUPT20H
Column: RA-015-D5RA08433D-s001.pdf-76-Unnamed_0

Genes (15): C12orf57 C2 C3 C4A C5 C6 C7 C9 H1-0 HM13 HMX1 HSPB8 PLAC8 RLN2 SUPT20H
Column: RA-015-D5RA08433D-s001.pdf-88-Unnamed_0

Genes (12): BBS9 C12orf57 C2 C3 C4A C5 C6 C7 C9 PLAC8 SUPT20H TBL1XR1
Column: RA-015-D5RA08433D-s001.pdf-91-Unnamed_0

Paper: PMC12661136
